Source: Rummagene, which extracts columns of genes from supplementary tables. Genes are given as human symbols even where the study used another organism, and not in the table's order.

Genes (6): CREB5 IER3 LRWD1 OSBPL8 SLC16A3 TNF
Column: ijgm-18-6551.nxml-Table_1-Symbol; ijgm-18-6551.nxml-Table_2-Symbol; ijgm-18-6551.nxml-Table_4-Symbol

Paper: PMC12582402
